Paper: PMC4643740
Gene lists read by software from the paper's tables and supplementary files (Rummagene). Names were converted to human gene symbols, whatever the organism studied; row order is not kept.

Column: v1.xml-Table_2-Tissue_and_gene
Genes (5): UGT2B15 UGT2B17 UGT2B10 UGT2B4 UGT2B7
